Source: Rummagene, which extracts columns of genes from supplementary tables. Genes are given as human symbols even where the study used another organism, and not in the table's order.

Genes (14): CCL20 CCL4 CRP CXCL14 GPX1 GPX3 IL18 IL6 NLRC3 NLRC5 NLRP3 NLRX1 SOD1 SOD2
Column: main.nxml--Gene
Caption: to ribosomal 18S gene expression. Oligonucleotide primer sequences specific for chicken are listed in **Table 1**  Oligonucleotide real-time qPCR primersIL-6IL-18TNFαCRPNLRP3NLRC5NLRC3NLRX1CCL4CCL20CXCL14SOD1SOD2GPX1GPX318S

Paper: PMC7936152
